Gene lists read by software from the paper's tables and supplementary files (Rummagene). Names were converted to human gene symbols, whatever the organism studied; row order is not kept.

Genes (6): FLG MMP2 MMP3 MMP9 TCEAL1 TIMP1
Column: SRT-30-e13609.nxml-TABLE_1-Gene

Paper: PMC10902615
